Paper: PMC7293079
Source: Rummagene, which extracts columns of genes from supplementary tables. Genes are given as human symbols even where the study used another organism, and not in the table's order.

Column: CAS-111-2123-s002.docx-1-Gene_symbol; CAS-111-2123-s002.docx-2-Gene_symbol
Caption: Tables S1‐S4  Click here for additional data file
Genes (10): ABCB1 ABCC2 ABCC3 ABCG2 EGFR ERBB2 ERBB3 ERBB4 IGF1R MET
